Paper: PMC12663042
Source: Rummagene, which extracts columns of genes from supplementary tables. Genes are given as human symbols even where the study used another organism, and not in the table's order.

Column: sj-xlsx-3-cix-10.1177_11769351251393146.xlsx-Supp_Table_3-Hormone_only_glm-Supplementary_Table_3_Hormone_therapy_status_and_gene_expression_generalized_linear_model; sj-xlsx-4-cix-10.1177_11769351251393146.xlsx-Supp_Table_4-Radio_only_glm-Supplementary_Table_4_Radiotherapy_status_and_gene_expression_generalized_linear_model; sj-xlsx-5-cix-10.1177_11769351251393146.xlsx-Supp_Table_5-Chemo_only_glm-Supplementary_Table_5_Chemotherapy_status_and_gene_expression_generalized_linear_model; sj-xlsx-6-cix-10.1177_11769351251393146.xlsx-Supp_Table_6-Hormone-Radio_glm-Supplementary_Table_6_Hormone_therapy_radiotherapy_status_and_gene_expression_generalized_linear_model; sj-xlsx-7-cix-10.1177_11769351251393146.xlsx-Supp_Table_7-Chemo-Radio_glm-Supplementary_Table_7_Chemotherapy_radiotherapy_status_and_gene_expression_generalized_linear_model; and 2 more
Genes (472): A2ML1, ABCC12, ACOT4, ACTA2, ACTB, ACTG1, ACTR10, ACTR3B, ADIRF, AEBP1, AFF3, AFP, AGR3, AGTR1, AKR1B10, AKR1B15, ALDH2, ALOX15B, ANKRD30A, ANO3, AQP5, AR, ARL9, ARMCX1, ARMCX2, ARPC3, ART3, ASCL1, ASIC2, ATP13A5, ATP5PB, ATP6V0A4, ATP6V0E1, ATP6V1C2, AZGP1, B2M, BAMBI, BCL2, BEX1, BEX3, BMPR1B, BNIPL, BORCS7, BRINP2, BRINP3, BRK1, C1S, CA12, CA9, CACNA1H, CALML5, CALY, CAMK2N1, CAPN13, CARTPT, CCDC24, CCN6, CCNDBP1, CCT7, CDH1, CDHR3, CEACAM5, CERS6, CFB, CGA, CHCHD5, CHGA, CHGB, CHMP5, CHST15, CHST8, CHURC1, CIRBP, CITED1, CITED4, CLCA2, CLEC3A, CMBL, CNIH1, CNN2, CNN3, COCH, COL10A1, COL11A1, COL1A1, COL1A2, COL2A1, COL3A1, COL5A2, COL6A3, CORO6, CP, CPA6, CPB1, CRABP1, CRABP2, CRIP1, CRYBB2, CSAG1, CSAG2, CSAG3, CSN3, CSNK1A1, CST4, CST5, CST9, CST9L, CT83, CTSK, CXCL17, CYB5A, CYP2A6, CYP2A7, CYP2B6, CYP4F22, DACH1, DAPL1, DBNDD2, DCD, DCN, DEGS2, DHRS2, DHX9, DIO1, DKK1, DLK1, DLL3, DLX1, DNAJB6, DNAJC12, DNALI1, DPYSL3, DSTYK, EEF1A2, EFHD1, EFS, EIF4A1, EIF4G2, EIF4H, ELAPOR1, EMX1, ERAP2, ERBB3, ERICH3, ESR1, FAAH, FABP6, FABP7, FAM174B, FAM3B, FBP1, FDCSP, FGB, FGF10, FGG, FOLR1, FOXA1, FOXA3, FOXD1, FUT3, FYCO1, FZD9, GABBR2, GABRB3, GABRP, GAD1, GAGE12I, GAL, GAMT, GARRE1, GATA3, GATA5, GFRA1, GLDC, GLYATL2, GMPR2, GNAQ, GNG10, GNG12, GNG4, GNGT1, GOLM2, GPD1L, GPR160, GPR26, GPX2, GRB14, GRIA2, GRM4, GRP, GSDMC, GSTA1, GSTM1, GSTO2, GSTT1, HEPACAM2, HNRNPA1L2, HNRNPK, HORMAD1, HOXB5, HOXB6, HPN, HSD17B2, HSPA8, HTRA1, IGDCC3, IGFBP4, IGFBP7, IGLL1, IGSF1, IL6ST, INSM1, IPO8, ISCU, ITGB1, ITGB5, ITIH5, JAK1, KCNC2, KCNG1, KCNK1, KCNK7, KIF1A, KLHDC9, KLK11, KLK12, KLK6, KLK7, KREMEN2, KRT18, KRT6A, KRT7, KRT81, LBP, LCT, LEMD1, LITAF, LMTK3, LRBA, LRG1, LRP1B, LRRC26, LUM, MACROH2A2, MAPT, MARCKS, MARCO, MATR3, MGP, MKX, MLPH, MMP1, MMP11, MMP12, MRFAP1L1, MS4A8, MSLN, MT2A, MUC1, MUC16, MYB, MYBPC1, MYO5C, MYT1, NCCRP1, NCKAP1, NEDD8, NEU4, NFIA, NKX2-2, NME3, NME5, NMU, NOVA1, NPY5R, NTN4, NTNG1, NTS, NUPR2, NXPH1, OBP2A, ODAD3, OLFM4, OLR1, OPRPN, OR2B3, ORM1, ORM2, P2RX2, PALM, PCSK1, PCSK1N, PDZK1, PGBD5, PHGR1, PHYHD1, PI15, PI3, PIP, PITX1, PKP1, PLA2G3, PNMT, PPP1R14C, PPP4R4, PRAME, PRDX3, PRICKLE2, PRKAR1A, PRR36, PRSS21, PSAT1, PSMC1, PSMC4, PTCHD1, PTER, PTPRK, PTPRN2, PVALB, PXDNL, PYDC1, QRICH1, RAB17, RAB27B, RBM20, REEP6, RERG, RGS22, RIMS2, RNF103, RNF183, ROBO2, ROPN1, ROPN1B, RPL14, RPS23, RRAGA, RTN1, RUNDC1, RUNDC3A, S100A16, S100A7, S100A7A, S100P, SACK1A, SASH1, SCGB2A2, SCGN, SCNN1A, SCRG1, SCRN1, SDC1, SELENBP1, SELENOF, SELENOM, SERPINA3, SERPINA6, SEZ6L2, SFRP2, SFT2D1, SHC4, SHROOM1, SIRAL2, SKP1, SLC25A4, SLC28A3, SLC30A2, SLC30A8, SLC44A4, SLC4A4, SLC6A4, SLC7A2, SLC7A8, SLITRK6, SLURP1, SNAP23, SNAP25, SNU13, SON, SORCS1, SOWAHA, SOX10, SOX11, SOX2, SPAG6, SPANXB1, SPARCL1, SPDEF, SPDYC, SPESP1, SPG11, SPG21, SPINK4, SPTSSB, SRARP, SRP9, SRPK3, STAC2, STARD3, SUSD3, SYF2, SYN1, SYNPO2L, SYP, SYPL1, SYT1, SYT4, TACSTD2, TAT, TBC1D9, TCEA3, TCEAL9, TCN1, TCTN3, TEAD2, TFAP2B, TFF1, TFF3, TFG, TFPI2, TGOLN2, THNSL2, TINF2, TJP3, TMC4, TMED10, TMEM14C, TMEM150C, TMEM25, TMEM98, TPD52L1, TPRG1, TPSG1, TRH, TRIP6, TSC22D1, TSNAX, TSPAN8, TSPAN9, TTC8, TTYH1, TUSC3, TYROBP, UBE2D3, UBE2E3, UBE2G1, UGT2B10, UGT2B11, UGT2B17, UGT2B28, UGT2B7, UGT8, UPK1A, VANGL2, VAV3, VGLL1, VIM, VIPR2, VSIG2, VTCN1, WDR72, WFS1, XAGE1B, XBP1, YBX3, ZG16B, ZIC2, ZNF135, ZNF385B, ZNF439, ZNF75D, ZSCAN18
